Paper: PMC9974502
Gene lists read by software from the paper's tables and supplementary files (Rummagene). Names were converted to human gene symbols, whatever the organism studied; row order is not kept.

Column: pnas.2216641120.sd02.xlsx-final_4-spe_chr_sort_v2-bf-skat-Unnamed_11
Caption: Dataset S02 (XLSX)  Click here for additional data file
Genes (1385): ABCA1, ABCA4, ABCA7, ABHD17A, ABHD17B, ABHD17C, ABLIM1, ABLIM2, ABLIM3, ACAP1, ACAP2, ACAP3, ACSL1, ACSL5, ACSL6, ACTN1, ACTN2, ACTN4, ACVR1B, ACVR1C, ADAM11, ADAM12, ADAM19, ADAM22, ADAM23, ADAM33, ADAMTS14, ADAMTS2, ADAMTS3, ADAP1, ADAP2, ADGRA1, ADGRA2, ADGRA3, ADGRB1, ADGRB2, ADGRB3, ADGRG2, ADGRG6, ADRA1A, ADRA1B, ADRA1D, ADRA2A, ADRA2B, ADRA2C, ADRB1, ADRB2, ADRB3, AFAP1, AFAP1L1, AFAP1L2, AFF2, AFF3, AFF4, AGAP1, AGAP2, AGAP3, AMOT, AMOTL1, AMOTL2, AMPH, ANKRD13A, ANKRD13B, ANKRD13D, ANP32E, ANTXR1, ANTXR2, AP1S1, AP1S2, AP1S3, APBA1, APBA2, APBA3, AQP10, AQP3, AQP9, ARAP1, ARAP2, ARAP3, ARHGAP29, ARHGAP45, ARHGDIB, ARHGDIG, ARID3A, ARID3B, ARL8A, ARL8B, ARPP21, ARR3, ARRB1, ASAP1, ASAP2, ASAP3, ASIC1, ASIC2, ASIC3, ASIC4, ATCAY, ATP10A, ATP10B, ATP10D, ATP12A, ATP1A1, ATP1A2, ATP1B2, ATP1B3, ATP1B4, ATP2A1, ATP2A2, ATP2A3, ATP2B1, ATP2B2, ATP2B3, ATP2B4, ATP4A, ATP4B, ATP8B1, ATP8B2, ATP8B3, ATXN7, ATXN7L1, ATXN7L2, AVPR1A, AVPR1B, BDNF, BIN1, BIN2, BLK, BLNK, BMP1, BMP5, BMP6, BMP7, BNIP2, BNIPL, BRD1, BRD2, BRD3, BRD4, BRDT, BRPF1, BRPF3, BRS3, BRWD1, BRWD3, BTG1, BTG2, C1QL1, C1QL2, C1QL3, C1QL4, C1QTNF1, C1QTNF8, C1R, CACNA1A, CACNA1B, CACNA1C, CACNA1D, CACNA1E, CACNA1G, CACNA1H, CACNA1I, CACNA1S, CACNB1, CACNB2, CACNB4, CACNG2, CACNG3, CACNG4, CACNG8, CADM1, CADM2, CADM3, CADM4, CALU, CAMK1, CAMK1D, CAMK1G, CAMK2B, CAMK2D, CAMK2G, CBFA2T2, CBFA2T3, CBLN1, CBLN2, CBLN4, CCN2, CCN3, CD81, CD9, CDX1, CDX2, CDX4, CELF3, CELF4, CELF5, CELF6, CELSR1, CELSR2, CELSR3, CERCAM, CERS2, CERS3, CERS4, CHD3, CHD4, CHD5, CHD6, CHD7, CHD8, CHD9, CLCN3, CLCN4, CLCN5, CLIC2, CLIC4, CLIC5, CLNK, CLOCK, CNGA1, CNGA2, CNGA3, CNKSR2, CNKSR3, CNN1, CNN2, CNN3, CNTNAP1, CNTNAP2, CNTNAP5, COL13A1, COL1A1, COL1A2, COL23A1, COL25A1, COL2A1, COL4A1, COL4A2, COL4A3, COL4A4, COL4A5, COL4A6, COL5A2, COLGALT1, COLGALT2, COMP, CORO1B, CORO1C, CORO6, CP, CPNE1, CPNE3, CPNE5, CPNE7, CPNE8, CPNE9, CREB3, CREB3L3, CREB3L4, CRISPLD2, CRMP1, CRX, CSMD1, CSMD3, CSNK1G1, CSNK1G2, CSNK1G3, CSRP1, CSRP2, CSRP3, CTBP1, CTNNA1, CTNNA2, CTNNA3, CTSD, CTSS, CYBB, CYRIA, CYRIB, CYTH1, CYTH3, CYTH4, DAB2IP, DES, DGKD, DGKH, DHH, DIP2A, DIP2B, DIP2C, DIRAS1, DIRAS2, DLC1, DLG1, DLG2, DLG3, DLG4, DLGAP1, DLGAP2, DLGAP3, DLGAP4, DLX1, DLX6, DNAJA1, DNAJA4, DNAJB1, DNAJB4, DNAJB5, DNM1, DNM2, DNM3, DOCK1, DOCK10, DOCK11, DOCK2, DOCK5, DOCK9, DOK1, DOK2, DOK3, DOK4, DOK5, DOK6, DPYSL2, DPYSL3, DPYSL4, DRD1, DRD5, DST, DUSP15, EBF1, EBF2, EBF3, EBF4, EDNRA, EDNRB, EFNA2, EFNA4, EFNA5, EFNB1, EFNB2, EFNB3, EHD2, EHD3, EHD4, ELAVL1, ELAVL2, ELAVL3, ELAVL4, ELMO1, ELMO2, ELMO3, EMP1, EMP2, EMP3, ENAH, ENC1, ENTREP1, ENTREP2, ENTREP3, EOMES, EPB41, EPB41L1, EPB41L2, EPB41L3, EPHB2, EPHB3, EPHB6, EVL, EZR, F11R, FABP3, FABP5, FABP7, FAM110A, FAM110B, FAM110C, FAM110D, FAM13A, FAM13B, FAM162A, FAM162B, FAT1, FAT2, FAT3, FBN1, FBN2, FBN3, FGD1, FGD2, FGD3, FGD4, FGF12, FGF13, FGF14, FGF16, FGF20, FGF9, FGFR1, FGFR2, FGFR3, FGFR4, FHL1, FHL2, FHL3, FHL5, FLNA, FLNB, FLNC, FMNL1, FMNL2, FMNL3, FOS, FOSB, FOSL2, FOXP1, FOXP2, FOXP4, FYN, FZD1, FZD2, FZD7, GABRA1, GABRA2, GABRA3, GABRA5, GABRB1, GABRB2, GABRB3, GALR2, GATA4, GATA5, GATA6, GDF5, GDF6, GDF7, GEM, GFRA1, GFRA2, GGA1, GGA2, GGA3, GIPC1, GIPC2, GLRA1, GLRA2, GLRA3, GMIP, GNAI1, GNAI2, GNAI3, GNAT1, GNAT2, GNAT3, GNB1, GNB4, GPC1, GPC4, GPC6, GPD1, GPD1L, GPR12, GPR3, GPR50, GPR6, GPRC5B, GPRC5C, GRB10, GRB14, GRB7, GRIA1, GRIA2, GRIA3, GRIA4, GRIK1, GRIK2, GRIK3, GRIN2A, GRIN2B, GRIN2C, GRIN2D, GRK4, GRK5, GRK6, GRM4, GRM7, GRM8, GRPR, GSG1, GSG1L, HAPLN1, HAPLN2, HAPLN3, HAPLN4, HCK, HCN1, HCN4, HEPH, HEPHL1, HIVEP1, HIVEP2, HIVEP3, HK2, HK3, HKDC1, HMGB1, HMGB2, HMGB3, HNF4A, HNF4G, HNRNPA2B1, HNRNPA3, HOMER1, HOMER2, HOMER3, HOXA3, HOXA4, HOXA6, HOXA9, HOXB3, HOXB4, HOXB6, HOXB8, HOXB9, HOXC4, HOXC6, HOXC8, HOXC9, HOXD3, HOXD4, HOXD8, HOXD9, HPCA, HPCAL1, HRAS, HRH3, HS6ST1, HS6ST2, HS6ST3, HSPA4, HSPA4L, HSPH1, ID1, ID2, ID3, ID4, IGF1R, IHH, IKZF1, IKZF2, IKZF3, IKZF4, INHBA, INHBB, INHBE, INSR, INSRR, IQGAP1, IQGAP2, IQGAP3, IRF4, IRF8, IRS1, IRS2, IRX4, IRX6, ITCH, ITGA5, ITGA8, ITGAV, ITM2A, ITM2B, ITM2C, ITPR1, ITPR2, ITPR3, JAK1, JAK2, JAK3, JAKMIP1, JAKMIP2, JAKMIP3, JAM2, JAM3, KCNA10, KCNA4, KCNA5, KCNAB1, KCNAB2, KCNAB3, KCNC1, KCNC2, KCNC4, KCNH2, KCNH6, KCNH7, KCNIP1, KCNIP2, KCNIP4, KCNJ5, KCNJ6, KCNJ9, KCNK15, KCNK3, KCNK9, KCTD12, KCTD16, KCTD17, KCTD2, KCTD5, KDM4A, KDM4B, KDM4C, KDM5A, KDM5B, KDM5C, KHDRBS1, KHDRBS2, KHDRBS3, KIF1A, KIF1B, KIF1C, KIF5A, KIF5B, KIF5C, KLHL1, KLHL25, KLHL4, KLHL5, KPNA1, KPNA5, KPNA6, KRAS, L3MBTL1, L3MBTL3, L3MBTL4, LAMP1, LAMP2, LAMP3, LCK, LCP1, LCP2, LDB3, LGI1, LGI2, LGI3, LHFPL3, LHFPL4, LHFPL5, LIN7A, LIN7B, LIN7C, LINGO1, LINGO2, LINGO3, LMNA, LMNB1, LMNB2, LMX1A, LMX1B, LONRF1, LONRF2, LONRF3, LOXL2, LOXL3, LOXL4, LPAR1, LPAR2, LPAR3, LPIN1, LPIN2, LPIN3, LRFN2, LRFN3, LRFN5, LRRN1, LRRN2, LRRN3, LYN, MACF1, MAF, MAFA, MAFB, MAFF, MAFG, MAFK, MAN1A1, MAN1A2, MAN1C1, MAP3K11, MAP3K21, MAP3K9, MAP4K1, MAP4K3, MAP4K4, MAP4K5, MAPK10, MAPK8, MAPK9, MAPRE1, MAPRE2, MAPRE3, MARK1, MARK2, MARK3, MASP1, MASP2, MAST1, MAST2, MAST3, MAST4, MATN1, MATN2, MATN3, MATN4, MBNL1, MBNL2, MBNL3, MC1R, MC2R, MC3R, MCF2, MCF2L, MCF2L2, MEF2A, MEF2C, MEF2D, MGAM, MGAT4A, MGAT4B, MICAL1, MICAL2, MICAL3, MMP15, MMP16, MMP24, MRTFA, MRTFB, MSN, MTCL1, MTCL2, MTCL3, MTMR6, MTMR7, MTMR8, MTNR1A, MTNR1B, MXD1, MXD4, MXI1, MYBPC1, MYBPC2, MYBPC3, MYBPH, MYH10, MYH11, MYH9, MYL1, MYL3, MYL4, MYL6, MYLK2, MYLK3, MYLK4, MYO10, MYOCD, MYT1, MYT1L, NAPSA, NCOA1, NCOA2, NCOA3, NDRG1, NDRG3, NDRG4, NDST1, NDST2, NDST4, NECTIN1, NECTIN3, NECTIN4, NEUROD1, NEUROD2, NEUROD4, NEUROD6, NEUROG1, NEUROG2, NEUROG3, NGF, NIPA2, NIPAL1, NIPAL4, NKX2-3, NKX2-5, NKX2-6, NLGN1, NLGN2, NLGN3, NLGN4X, NMBR, NMRK1, NMRK2, NOG, NOX1, NOX3, NPAS2, NPTX1, NPTX2, NPTXR, NR0B1, NR0B2, NR2F1, NR2F2, NR2F6, NRAS, NRXN1, NRXN2, NRXN3, NTF3, NXPH1, NXPH2, NXPH3, NXPH4, OLFM1, OLFM2, OLFM3, OTX1, OTX2, OXTR, P3H1, P3H2, P3H3, PABPC1L, PABPC4, PACSIN1, PACSIN2, PACSIN3, PAK1, PAK2, PAK3, PANK1, PANK2, PANK3, PARD6A, PARD6B, PARD6G, PBX1, PBX3, PBX4, PDE1A, PDE1B, PDE1C, PDE4B, PDE4D, PDIK1L, PDK1, PDK2, PDK4, PDLIM1, PDLIM3, PDLIM4, PDLIM5, PDLIM7, PDZD4, PDZRN3, PDZRN4, PFKFB2, PFKFB3, PFKFB4, PHF13, PHF23, PHIP, PI15, PIK3R1, PIK3R2, PIP5K1A, PIP5K1B, PIP5K1C, PITX1, PITX2, PITX3, PKD2, PKD2L1, PKD2L2, PKIA, PKIB, PLCD1, PLCD3, PLCD4, PLCG1, PLCG2, PLCL1, PLCL2, PLEC, PLEKHH3, PLPP1, PLPP2, PLPP3, PLS1, PLS3, PLXNA1, PLXNA2, PLXNA4, PMP22, PNCK, PNPLA1, PNPLA2, PNPLA3, POU3F1, POU3F2, POU3F3, POU3F4, POU4F1, POU4F3, PPARA, PPARD, PPARG, PPFIA1, PPFIA2, PPFIA4, PPP1R12A, PPP1R12B, PPP1R12C, PPP1R14B, PPP1R14C, PPP1R3B, PPP1R3C, PPP1R9A, PPP1R9B, PPP2R2A, PPP2R2B, PPP2R2C, PPP2R2D, PPP3CA, PPP3CB, PPP3CC, PRKCA, PRKCB, PRKCG, PRPH, PRSS23, PRSS35, PRUNE2, PSD, PSD2, PSD4, PTP4A1, PTP4A2, PTP4A3, PTPRD, PTPRF, PTPRK, PTPRM, PTPRS, PTPRT, PTPRU, PYGB, PYGL, PYGM, R3HDM1, R3HDM2, R3HDML, RAB11A, RAB11B, RAB13, RAB39A, RAB39B, RAB3A, RAB3B, RAB3C, RAB5A, RAB5B, RAB5C, RAB8A, RAB8B, RAC1, RAC2, RAC3, RALY, RALYL, RAMP1, RAMP2, RAMP3, RAP2A, RAP2B, RAP2C, RARA, RARB, RARG, RASAL2, RASAL3, RBFOX1, RBFOX2, RBFOX3, RBMS1, RBMS2, RBMS3, RBP1, RBP5, RBP7, RCAN2, RCAN3, RCN1, RCN3, RDX, REEP1, REEP2, REEP3, REL, RELA, RELB, RFX1, RFX2, RFX3, RGS17, RGS19, RGS20, RHOBTB1, RHOBTB2, RIPPLY1, RIPPLY2, RIPPLY3, RNF19A, RNF19B, RORA, RORB, RPS6KA1, RPS6KA2, RPS6KA3, RPS6KA6, RRAD, RSPO1, RSPO2, RSPO3, RTN1, RTN3, RTN4, RUNX1, RUNX1T1, RUNX3, RYR1, RYR2, RYR3, S1PR1, S1PR2, S1PR3, S1PR4, SAG, SALL1, SALL3, SALL4, SCN4A, SCN5A, SCN8A, SCN9A, SCRN1, SCRN2, SCRN3, SCUBE1, SCUBE2, SCUBE3, SEMA6A, SEMA6B, SEMA6C, SEMA6D, SEPTIN11, SEPTIN12, SEPTIN3, SEPTIN6, SEPTIN8, SEPTIN9, SERINC1, SERINC2, SERINC3, SESN1, SESN2, SESN3, SFN, SGK1, SGK2, SH3BGRL, SH3BGRL2, SH3GL1, SH3GL2, SH3GL3, SHANK1, SHANK2, SHANK3, SHB, SHC1, SHC2, SHC3, SHC4, SHD, SHF, SHH, SI, SIPA1, SIPA1L2, SIPA1L3, SLAIN1, SLAIN2, SLC12A4, SLC12A5, SLC12A7, SLC16A1, SLC16A8, SLC17A6, SLC17A7, SLC17A8, SLC25A33, SLC25A36, SLC25A4, SLC25A5, SLC25A6, SLC2A1, SLC2A2, SLC30A2, SLC30A8, SLC41A1, SLC41A2, SLC4A1, SLC4A10, SLC4A2, SLC4A3, SLC4A7, SLC4A8, SLC71A1, SLC71A2, SLC7A1, SLC7A2, SLC7A3, SLC8A1, SLC8A2, SLC8A3, SLC9A6, SLC9A7, SLC9A9, SLIT1, SLIT2, SLIT3, SMAD1, SMAD5, SMAD9, SMARCD1, SMARCD2, SMARCD3, SMTN, SMTNL1, SMTNL2, SNCA, SNCB, SNCG, SNTA1, SNTB1, SNTB2, SOWAHA, SOWAHC, SOWAHD, SOX11, SOX12, SOX17, SOX18, SOX4, SOX7, SP7, SP8, SP9, SPOCK1, SPOCK2, SPOCK3, SPRY1, SPRY2, SPRY3, SPRY4, SPTB, SPTBN1, SPTBN2, SPTBN4, SRC, SRGAP1, SRGAP2, SRGAP3, SRPK1, SRPK2, SRPK3, SSBP2, SSBP3, SSBP4, SSTR2, SSTR3, SSTR5, ST18, STAG1, STAG2, STAG3, STARD10, STARD13, STARD8, STK24, STK25, STK26, STK32A, STK32B, STK32C, STK35, STMN1, STMN2, STMN3, STMN4, STX1A, STX1B, STX2, STX3, SV2A, SV2B, SV2C, SYNGAP1, SYNGR1, SYNGR2, SYNGR3, SYNPR, SYPL1, SYPL2, SYT1, SYT2, TACR1, TACR2, TACR3, TAF4, TAF4B, TAGLN, TAGLN2, TAGLN3, TAOK1, TAOK3, TARS1, TARS2, TARS3, TBR1, TBX21, TCEA1, TCEA2, TCEA3, TCF12, TCF3, TCF4, TCP11, TCP11L1, TCP11L2, TEAD1, TEAD3, TEAD4, TENM1, TENM2, TENM3, TENM4, TENT5A, TENT5C, TENT5D, TFAP2A, TFAP2B, TFAP2C, TFAP2E, TFCP2, TFCP2L1, TGFBR1, THBS3, THBS4, TIPE1, TIPE3, TLE1, TLE2, TLE3, TLL1, TLL2, TLX1, TLX2, TLX3, TMEM200A, TMEM200B, TMEM200C, TMOD1, TMOD3, TMOD4, TMSB15B, TMSB4X, TNFAIP8, TNIK, TNNI1, TNNI2, TNNI3, TNNT1, TNNT2, TNNT3, TNRC6A, TNRC6B, TNRC6C, TNS1, TNS2, TNS3, TPD52, TPD52L1, TPD52L2, TPM1, TPM2, TPM3, TPM4, TRIM54, TRIM55, TRIM63, TRPC3, TRPC6, TRPC7, TSHZ1, TSHZ2, TSHZ3, TSPAN2, TTR, TUB, TUBB1, TUBB3, TUBB6, TULP1, TULP3, TWIST2, TXLNA, TXLNB, TXLNG, UBE2D1, UBP1, UNC13A, UNC13B, UNC13C, UNC5A, UNC5B, UNC5C, USP12, USP46, UTS2R, VAMP1, VAMP2, VAMP3, VASP, VAV1, VAV2, VAV3, VDAC1, VDAC2, VDAC3, VIM, WWP1, WWP2, XKR4, XKR6, XKR7, YES1, YPEL1, YPEL2, YPEL3, YTHDF1, YTHDF2, YTHDF3, YWHAB, YWHAQ, YWHAZ, ZBTB7A, ZBTB7B, ZBTB7C, ZDHHC14, ZDHHC15, ZDHHC18, ZDHHC2, ZDHHC20, ZDHHC9, ZFAND5, ZFAND6, ZIC1, ZIC2, ZIC3, ZMAT4, ZNF346, ZNF532, ZNF592, ZNF687
